Paper: PMC10925098
Source: Rummagene, which extracts columns of genes from supplementary tables. Genes are given as human symbols even where the study used another organism, and not in the table's order.

Column: media-2.xlsx-819_Proteins_and_TestofVariance-Gene_Symbol
Genes (764): A2M, A2ML1, AADAC, ABHD14B, ACAD10, ACADS, ACADVL, ACAT2, ACP1, ACP3, ACP7, ACTBL2, ACTN4, ACTR3, ADH5, AGA, AGL, AGO1, AGR2, AHCY, AHNAK, AHNAK2, ALAD, ALB, ALDH16A1, ALDH1A1, ALDH2, ALDH3A1, ALDH3A2, ALDH7A1, ALDH9A1, ALDOA, ALDOB, ALDOC, ALOX12B, ALOX5AP, ALOXE3, AMBP, ANXA1, ANXA11, ANXA2, ANXA3, ANXA4, ANXA5, ANXA6, ANXA7, AP2A1, AP2M1, APEH, APMAP, APOA1, APOA2, APOB, APOC3, APOD, APOE, APOH, ARAP2, ARG1, ARHGAP10, ARHGDIA, ARMH3, ARPC2, ARPC3, ARPC4, ARPC5, ARSA, ASAH1, ASPRV1, ASS1, ATG7, ATP5F1A, ATP5F1B, ATP5F1D, ATP5IF1, ATP5ME, ATP5PB, ATP5PO, ATP6AP1, ATP6V1A, ATP6V1B2, AZGP1, AZU1, B2M, BASP1, BAZ1A, BKGD, BLMH, BPIFA1, BPIFA2, BPIFB1, BSG, BTF3, BTN1A1, C19orf18, C1QC, C3, CA1, CA6, CALML3, CALML5, CALR, CAMK2D, CANX, CAPG, CAPN1, CAPNS2, CAPZA1, CAPZB, CASP14, CAT, CBR1, CCT3, CCT4, CCT6A, CCT8, CDA, CDSN, CEACAM1, CEACAM6, CELA2A, CELA3A, CFAP74, CFB, CHI3L1, CHMP1B, CKAP4, CKMT1B, CLIC1, CLPP, CLPX, CLTC, CLU, CNGB1, CNN2, CNP, CNPY2, COL1A1, COL1A2, COL2A1, COL6A3, COPB2, CORO1A, CORO1C, COX5A, COXFA4L3, CP, CPA4, CPB1, CPE, CPNE1, CPNE3, CPS1, CREG1, CRIP1, CS, CSN2, CST1, CST3, CST4, CST6, CSTA, CSTB, CTNNA1, CTNND1, CTSA, CTSB, CTSC, CTSD, CTSG, CTSH, CTSV, CTSZ, CUTA, CYBB, CYCS, DCD, DCLRE1A, DCXR, DDAH2, DDB1, DDOST, DDX3X, DDX46, DDX5, DDX6, DECR1, DENND1A, DHRS11, DLST, DMBT1, DMD, DMKN, DNASE1L2, DNASE2, DNPEP, DOCK11, DOCK9, DPP3, DPP7, DPYSL2, DSC1, DSC2, DSC3, DSG1, DSP, DSTN, DTD1, DUSP14, ECM1, EEF1B2, EEF1D, EEF1G, EEF2, EIF2S1, EIF3A, EIF4A1, EIF4H, EIF6, ELANE, ELAVL1, ENO1, ENO2, EPPK1, EPRS1, ERMP1, ETFB, EVPL, EZR, FABP5, FASN, FCGBP, FGA, FGB, FGG, FKBP1A, FLG, FLG2, FLNA, FLNB, FSCN1, FUBP3, FUS, G6PD, GAA, GANAB, GAPDH, GAR1, GBA1, GDA, GDI2, GDPD3, GGCT, GGH, GLA, GLRX, GLUL, GM2A, GMDS, GNAI2, GNS, GOT1, GOT2, GPI, GPLD1, GPNMB, GPT, GRHPR, GSDMA, GSN, GSS, GSTP1, H1-0, H1-2, H1-3, H1-5, H2AX, H2BC11, H2BC3, H2BC7, H3-3A, H3-7, H4C2, HAL, HARS1, HBA2, HBB, HBD, HEXA, HEXB, HK1, HLA-A, HLA-B, HMGA1, HMGB1, HMGB2, HMGB3, HMGN2, HMOX1, HNRNPA1, HNRNPA2B1, HNRNPA3, HNRNPC, HNRNPD, HNRNPK, HNRNPM, HNRNPU, HNRNPUL2, HP, HPRT1, HPS6, HPSE, HPX, HRNR, HSD17B4, HSP90AA1, HSP90AB1, HSP90B1, HSPA2, HSPA5, HSPA6, HSPA8, HSPA9, HSPB1, HSPD1, HSPE1, IDE, IDH1, IDS, IER5, IGLL5, IL18, IL1RN, IL36G, IL37, IMPA1, IMPA2, IMPDH2, IP6K2, ISG15, ITGB2, ITGB6, ITIH1, ITIH2, ITIH5, ITPA, ITPR2, IVL, JCHAIN, JUP, KATNAL2, KHSRP, KLK10, KLK14, KLK5, KLK7, KNG1, KPLCE, KPRP, KRT1, KRT10, KRT13, KRT14, KRT15, KRT16, KRT17, KRT18, KRT19, KRT2, KRT23, KRT27, KRT28, KRT3, KRT31, KRT33B, KRT34, KRT36, KRT37, KRT4, KRT5, KRT6A, KRT6B, KRT7, KRT76, KRT77, KRT78, KRT79, KRT8, KRT80, KRT84, KRT85, KRT86, KRT9, LACRT, LAMP1, LARP1, LCN1, LCN15, LCN2, LCP1, LDHA, LDHB, LFNG, LGALS1, LGALS3, LGALS3BP, LGALS4, LGALS7B, LGALSL, LHPP, LMNA, LMNB1, LMNB2, LORICRIN, LRRC15, LRRC47, LSM3, LTF, LXN, LYPD3, LYPLA1, LYZ, MACF1, MACROH2A1, MAL2, MAN2B1, MAOA, MAP3K4, MAT2A, MCCC2, MDH1, MDH2, ME1, MEMO1, METAP2, MFGE8, MGST2, MIF, MLF2, MPO, MROH2B, MSN, MT-CO2, MTAP, MUC5AC, MUC5B, MUCL1, MVP, MYDGF, MYH14, MYH9, MYL1, MYL6, MYLK2, MYO10, MYO5C, NACA, NADSYN1, NAGA, NAGK, NANOS3, NAPRT, NAXE, NCCRP1, NCEH1, NCSTN, NDUFS7, NEU2, NIBAN2, NME1, NOLC1, NPEPL1, NPEPPS, NPM1, NQO2, NRM, NUCB1, NUCKS1, NUCLEOLIN, NUDT5, NUTF2, OLA1, ORM1, P4HB, PABPC1, PADI3, PADI4, PAFAH1B1, PAICS, PAPSS2, PARK7, PCMT1, PCNA, PCYOX1, PDCD6, PDIA3, PEBP1, PEPD, PFN1, PGD, PGK1, PGLS, PGM2, PHB1, PHB2, PHGDH, PIGR, PIP, PITHD1, PKM, PKP1, PKP3, PLBD1, PLD3, PLEC, PLOD2, PLP2, PMPCB, PNN, PNP, PODXL, POF1B, POLD1, PPIA, PPIB, PPL, PRCP, PRDX1, PRDX2, PRDX3, PRDX4, PRDX6, PREP, PRH1, PRMT5, PRSS1, PRTN3, PSAPL1, PSMA1, PSMA2, PSMA3, PSMA4, PSMA5, PSMA6, PSMA7, PSMB1, PSMB2, PSMB3, PSMB4, PSMB5, PSMB6, PSMB7, PSMB8, PSMC4, PSMC6, PSMD10, PSMD14, PSPH, PTBP1, PTGS1, PTMA, PTPN14, PURA, PURB, QPCT, QSOX1, RAB14, RAB19, RAB39A, RAB5A, RAB7A, RACK1, RALGPS1, RAN, RASAL1, RDX, REXO2, RNASE7, RO60, RPL11, RPL12, RPL14, RPL15, RPL18, RPL22, RPL23A, RPL29, RPL31, RPL6, RPL7, RPL7A, RPL8, RPLP2, RPN1, RPN2, RPS11, RPS14, RPS15A, RPS17, RPS19, RPS2, RPS20, RPS21, RPS25, RPS3, RPS4X, RPS8, RPS9, RPSA, RPTN, RRBP1, RTCB, RTN3, RTN4, RUVBL2, S100A10, S100A11, S100A14, S100A16, S100A4, S100A6, S100A7, S100A8, S100A9, S100P, SARNP, SBSN, SCARB2, SCGB1D1, SCGB1D2, SCGB2A1, SCGB2A2, SDCBP2, SDHA, SDR16C5, SDR9C7, SEC61A1, SELENBP1, SENP1, SEPTIN7, SERBP1, SERPINA1, SERPINA12, SERPINA3, SERPINB1, SERPINB12, SERPINB2, SERPINB3, SERPINB4, SERPINB5, SERPINB6, SERPINB7, SERPINB8, SERPINC1, SERPINF1, SFN, SFPQ, SGPL1, SGSH, SH3BGRL3, SLC25A3, SLC25A5, SLC2A1, SLC47A2, SLURP2, SND1, SNRPD1, SNRPD3, SOD1, SOD2, SPATA1, SPINK5, SPTBN1, SQOR, SRCIN1, SRI, SRRM1, SRSF1, SRSF2, SRSF3, SRSF6, SRSF7, SSR1, SSR4, SSRP1, ST3GAL2, STIP1, STOM, STON2, STS, SUB1, SULT1E1, SYNCRIP, SYNGR2, SYPL1, TAF15, TAGLN2, TALDO1, TARDBP, TCP1, TECR, TF, TFRC, TGM1, TGM3, TGM5, THBS1, TKT, TLR7, TM7SF2, TMED10, TMED3, TMED4, TMED9, TMEM106B, TMEM109, TMEM43, TMPO, TNNI2, TOLLIP, TP53, TPD52L2, TPI1, TPM1, TPM3, TPM4, TPP1, TRA2B, TRAP1, TREX2, TRIM29, TRPM3, TTN, TTR, TUBA4A, TUBB, TUBB4B, TUFM, TUFT1, TXN, TYMP, UGDH, UPP1, UQCRC1, USP7, UTRN, VAT1, VCL, VCP, VDAC1, VDAC2, VDAC3, VIM, VPS26A, VSIG8, VWF, WBP2, WDR77, YOD1, YWHAB, YWHAE, YWHAQ, YWHAZ, ZG16B

Column: media-3.xlsx-Sheet1-Gene_Symbol
Genes (7): ACTB, GAPDH, H3C4, LMNA, PKM, SRRM1, YWHAZ
